Paper: PMC8654944
Source: Rummagene, which extracts columns of genes from supplementary tables. Genes are given as human symbols even where the study used another organism, and not in the table's order.

Column: 41598_2021_2943_MOESM4_ESM.xlsx-Supplementary_table_3-gene
Caption: BRIP1, showing increased copy number (log2(relative to ploidy + 1) > 1.5, Supplementary Table **S3**  Supplementary Table S3
Genes (71): POLR2J2, TRABD, RPL10L, PTPRM, TES, MRPL58, VIM, TRPV6, CNN3, MT1E, SKAP2, PRKAR2A, PFN2, ZMYND8, NBR1, SLC4A4, GATA2, ENPP2, ACE, SLC22A31, ADD1, KLHL26, ANGPTL2, ZNF471, CDH26, SULF2, APOBEC3C, SEPTIN9, TC2N, POU3F2, TUT4, RDH13, KCNS2, ZDHHC8, ZNF691, PCBP3, PTCHD4, CEP15, CFAP91, ADAMTSL3, PSMD6, SCGB1D2, DUSP23, F11R, LXN, SDHAF3, INTU, TLE4, VILL, MYO5C, BRIP1, DMRT2, HOOK1, PRICKLE2, GSDME, HS3ST3B1, HSPA2, ARHGAP28, KIF12, IRX2, SAXO4, SLC40A1, TEC, ADORA2A, BAMBI, IFT172, CDC50B, BCAS1, PTPRF, ZBED4, DNM3
